Paper: PMC6556892
Gene lists read by software from the paper's tables and supplementary files (Rummagene). Names were converted to human gene symbols, whatever the organism studied; row order is not kept.

Column: NIHMS1518378-supplement-Supplementary_Table_4.xlsx-Table_S4_40_Common_FMRP_targets-Supplementary_Table_4_Shared_targets_among_published_FMRP_targets
Caption: 40 common FMRP targets identified in mouse forebrain3, human HEK293 cells11 and mouse hippocampus10 (**Supplementary Table 4**)
Genes (276): RIPK2, SOX4, TWIST2, COMT, APBA2, CACNB2, NRCAM, RBFOX2, ELOVL5, NRL, SNTA1, HPSE, SOAT1, NEUROD1, SLITRK5, SAG, NCAM1, CYP7A1, TNNC1, MPO, APBA1, TNR, CRB2, ALDH1A1, SERPINA3, ROR2, ARF3, ELOVL2, SLC18A2, MEP1B, MAP4K4, SOX17, GPRASP1, PRNP, PICALM, DNMT3B, QPCT, LRP6, P2RY14, DLGAP3, EOMES, HDAC5, HSPA5, FAF2, CASP1, PPP3R1, SHANK3, RHO, PSEN1, TRPS1, MYBL2, BAIAP2, SLC25A10, CCKBR, GH1, HTT, FGF19, ENTPD7, CALHM1, VPS26A, MYT1L, ATXN1, SCAP, ADAM10, TGFB3, SPTBN4, BRD2, TRIM28, CNTF, HOMER2, SV2A, MAPT, LHX2, DYNC1H1, SNCA, TP53, PDCD10, EMILIN1, DHCR24, JAKMIP1, PLD1, ROR1, FDFT1, MYOC, GFAP, RTN4, CCDC3, MECP2, TRIB1, FBXL20, MBTPS1, FBXL2, PRKAG3, DNAJC24, ZDHHC7, PTP4A3, HES3, SREBF2, INSIG2, DPH1, S100A4, BACE1, SNRPA, IHH, MYB, EBF1, ITM2C, CACYBP, NFE2L2, SLC6A2, FANCC, ADRB1, NR0B2, ERCC6, PTEN, MARCKSL1, OSBPL8, SIRT1, PHLPP2, AGRN, PLD2, TRPC4AP, ECE2, IRS2, HSF1, SERPINF1, APP, MTM1, PRKCB, NCKAP1L, NFASC, NUCLEOLIN, PLK3, ACLY, GSAP, PML, DNM1, ECE1, FEZF2, HDAC4, CYB5R4, SV2B, NTNG1, EZR, SLC17A7, HM13, FMO3, CDH1, ERG, KLC1, SUPT4H1, ERP29, PTP4A2, CTNNB1, RBFOX1, MBD3, RELN, RGCC, OGA, MAP1B, GPI, SLC6A3, XRN2, LIN7C, EPB41, RANBP9, CHL1, IKZF1, TNRC6B, HOXA10, C1QA, ZMPSTE24, IDH1, CDK1, CACNA1D, JPH2, MTHFR, ACACB, SETDB1, ETV5, NFATC4, KCNQ2, FOS, STMN2, CD36, IGFBP2, MTOR, SLC11A2, BMAL1, NR3C1, SYNJ1, APOE, CREBBP, NPTX1, ATP2A2, APC, COP1, TFF3, WWOX, UCP2, PRDM8, RTN1, DPH2, ASCL1, SERPINB3, ALKBH5, SOD2, NR3C2, DVL1, SPINT1, GRIN1, PAG1, BACE2, DMD, CASZ1, CDK2AP1, EP300, FMR1, ARG1, NUPR1, FBXO2, NMNAT1, ZDHHC21, GRM3, PSME3, GNG13, ITM2B, SLC30A3, GLDN, IL3RA, TCF7L2, PKD1, DBI, H1-6, ITPR2, BDNF, SIRT6, DGAT2, SORCS1, BTRC, MLXIPL, EIF2B2, VANGL2, ARSA, PAIP2, SUZ12, FKBP1B, PPARG, ADORA2A, MKNK1, DCLK1, CD44, CD24, OMA1, SORL1, HNRNPA2B1, EZH2, PIAS1, CLSTN1, ATF2, FOXO4, PELP1, FA2H, TEAD1, LPIN1, PHF21A, SLC9A6, CTR9, OBP2B, SRSF2, SBDS, PDX1, PPP3CA, PDYN, PAPPA, AGPAT2

Column: NIHMS1518378-supplement-Supplementary_Table_4.xlsx-Table_S4_40_Common_FMRP_targets-Unnamed_2
Caption: 40 common FMRP targets identified in mouse forebrain3, human HEK293 cells11 and mouse hippocampus10 (**Supplementary Table 4**)
Genes (767): SEC16A, BCR, MAP3K12, SPEN, KCNH3, DDN, HERC2, DPYSL2, FBXL19, PDZD8, HEATR5B, SAP130, EEF2, GRIK3, KLHL22, AGAP2, SRGAP3, CAMTA2, NCOA6, GRK2, CTNND2, ADCY5, ATG9A, FOXK2, HK1, NLGN2, IDS, MAP1A, SREBF2, GBF1, NGEF, UQCRC1, PTPN5, NCOR1, IPO5, CACNA1A, MMP24, USP5, CHD5, SPARCL1, DDX24, DMXL2, DOT1L, KDM4B, CTNNB1, INPP4A, ATP6V0D1, KIF5C, GNAZ, TMEM151A, ARHGAP33, TNIK, HUWE1, CAMTA1, KCNB1, DMWD, KCNA2, PTPRJ, GSK3B, LMTK2, RALGAPA1, PCDHAC2, CLSTN1, MAGI2, R3HDM2, PTPRT, CTBP1, HCFC1, NRIP1, NISCH, PGM2L1, CLASP1, MBD5, PSAP, NBEA, NR2F1, NDRG4, CHN1, HSP90AB1, KIF3C, NRGN, SGSM2, MAPKBP1, BPTF, SCN8A, FHIP1B, HIPK3, SPTBN1, MAP4, ARHGEF7, DAGLA, RAP1GAP, RAPGEF2, BRD4, KLC1, TRIM2, SLC22A17, CDK16, SYNGR1, PTPRS, TRRAP, SBF1, AGAP3, FOXO3, SLC8A2, PTK2, BRSK2, ATP5F1A, NDST1, LRP8, DHX30, FBXO41, TBC1D9, MYCBP2, FRMPD4, HIVEP3, WDFY3, RTN4R, FCHO1, SLC6A17, NCS1, NTRK3, R3HDM1, DTNA, WDR6, RAPGEF4, RPRD2, PRKCG, PTPRN2, ABCA3, EP400, CDK5R1, ZFYVE1, DOCK4, SON, DOP1B, KCNQ3, SPIRE1, HDLBP, ATP1A2, UBA1, TMEM132A, RIPOR1, PLXNB1, NCKAP1, PDE4DIP, PTCH1, AGPAT3, ATXN1, CPLX2, UNC13C, DSCAML1, BLTP3B, RUSC2, SCAP, TTC7B, LRRC4B, ACLY, AP2B1, NRXN3, NDRG2, RTN1, PITPNM1, STRN4, DGKZ, GRIN2B, UBR3, ARHGAP21, TNRC6B, TRPM3, TRIO, PSD, EHMT1, ANK1, DLGAP4, TRIM3, AMPH, ARRB1, DOCK9, FASN, UBQLN2, ATP9A, SRCIN1, ZC3H7B, IGSF9B, SHANK2, MBP, EML2, PTPRG, AKAP6, APOE, ZMIZ1, CAMK2B, TTC3, MRTFB, CIT, PTPRF, AGAP1, RPTOR, ARID1A, EIF4G3, WWC1, CIC, PUM1, DLGAP3, MEF2D, TRIM9, EGR1, FSCN1, ATP2B4, SLC24A2, TRIM32, ACTB, SPHKAP, PLCH2, CAMSAP1, ULK2, CDK17, APP, MAPK4, DLGAP2, MED16, COBL, MIB1, NCOA2, DIP2B, PUM2, OLFM1, ATP5F1B, TBC1D9B, SPRN, EPHA4, VPS41, ATP1A3, TRPC4AP, PIGQ, CHD4, SLC4A4, ADARB1, CUX2, CDC42BPB, STXBP1, RIMBP2, TMEM8B, GRM4, PCDH9, DNAJC6, PLP1, CLTC, SRRM2, MAP4K4, NCOA1, NCOR2, ARHGEF12, EP300, PHF12, ANKRD11, WDR13, LINGO1, RPH3A, PRKCB, PLEC, DTX1, CAMKK2, DSCAM, THRA, RUSC1, SLC25A23, CELSR3, MAP2, SYNGAP1, USP32, CLEC16A, SORL1, LHFPL4, KCND2, LRP1, ARHGEF2, NEURL4, ITSN1, ATP1B1, DGCR2, IQSEC2, ZFHX2, TSPAN7, KCNT1, NAV3, TCF25, GABBR1, SMG1, NACAD, RERE, PLXNA2, DIRAS2, PREX2, PPM1E, UBE2O, GRAMD1B, TOGARAM1, TCF20, ZNF106, IRS2, CHN2, ITPR1, SYT7, CPLX1, KIFC2, ATN1, CPT1C, PLXNA4, ARVCF, SORBS2, RASGRF1, ATP13A2, SLITRK5, CNP, CUL9, MED13L, TSPYL4, SLC12A5, PCDH10, PLXND1, RAPGEF1, ZFR, ARHGEF17, TNS3, HMGXB3, ZYG11B, USP9X, FAT4, LRRN2, SYMPK, B3GAT1, RHOBTB2, SALL2, GPAM, NHSL1, RC3H1, PLXNA1, SNPH, AFF4, DYNC1H1, APC, RASGRP1, CYFIP2, USP34, KIF21A, SPTB, ATMIN, OXR1, VPS13D, SMARCA4, SIPA1L1, NAV1, ZEB2, CDKL5, AGRN, MTOR, GRIN1, LRRC7, EIF4G1, PLD3, AP2A1, KIF21B, SECISBP2L, EPB41L1, DCLK1, PER1, APBA1, ELFN2, MADD, GPR162, CBX6, CUX1, JAK1, NFIC, TNKS, PKD1, GRM5, NPAS2, ATG2B, MAST1, STK25, EHMT2, APLP1, PDZD2, PRICKLE2, ALDOA, TMEM151B, BAZ2A, NOMO1, TSPOAP1, GABBR2, PCLO, TNK2, WNK1, DLG2, ARHGEF11, ARHGAP32, PIP5K1C, PFKM, TULP4, SGIP1, UBR5, PPFIA3, KCNH7, SYNE1, RAPGEFL1, HIVEP1, ATG2A, LARS2, PEG3, CKB, SV2A, DLG4, RYR2, BCAN, MED14, MTSS2, MFHAS1, CABIN1, PHACTR1, HDAC4, DENND5A, CLASP2, HIVEP2, MYO16, MACF1, DAPK1, NCAM1, PTPRD, GPRIN1, SLC17A7, ACO2, ASPNAT, LRP3, PDE4B, TTBK1, ARPP21, TRIP12, CACNB1, PPP2R5B, HNRNPUL1, SIPA1L3, SLC6A1, SNAP91, ARID1B, DLG5, DCAF6, IPO4, GPR158, WNK2, DUSP8, ADAP1, BMPR2, WASF1, PDE2A, MAST4, RTN4, AFF3, SASH1, NFIX, PJA2, AGTPBP1, FKBP8, NPTXR, ARF3, GAS7, DIP2A, CHST2, TIAM1, KCNC3, AUTS2, TRAK1, CRMP1, BIRC6, TNRC18, ATP6V0A1, SETX, TTYH1, PCNX1, JPH4, SHANK3, PREX1, TRAK2, SEC14L1, LMTK3, GPM6A, CALM3, CLCN3, KCNQ2, CHD3, PAK6, SMARCA2, ATP2A2, ZMIZ2, TAOK1, ATP2B2, PPP2R2C, SPTBN2, FAM120A, POLR2A, PACS2, CADPS, UBAP2L, IPO13, PKP4, MON2, CHD8, KIF5A, OGDH, SETD5, FBXL16, PHYHIP, BRSK1, KCNH1, HIPK2, ARHGEF4, ZCCHC14, ANK2, SHANK1, MED13, STOX2, NCAN, STXBP5, XPO7, TTYH3, UBE3C, SYT1, MYT1L, DIP2C, CACNA1I, DPP8, TNPO2, UNC5A, DNM1, TUBB3, NTRK2, TRIL, AAK1, USP22, PLCB1, GNB1, NF1, SYNJ1, ANK3, NEDD4, PPP2R1A, NSF, LMTK1, CREBBP, TEF, SPEG, BAP1, ADNP, TSC22D1, GTF3C2, LRRC41, TRIM37, TAOK2, CAMK2N1, RGS7BP, CAMK2A, SV2B, LLGL1, MPRIP, NRXN1, RALGDS, MAP1B, VAMP2, CELSR2, EXTL3, TCF4, PCDHGA12, ANAPC1, TLE3, EIF4G2, SPRED1, BSN, UBE3B, NWD1, PIKFYVE, SLC12A6, SLC4A3, ABCA2, TMEM63B, GNAL, AP3D1, KIF1B, CALM1, SYNPO, AKT3, MYO5A, RAP1GAP2, GNAO1, FAT1, SLC8A1, KALRN, PRKCE, INTS1, ATP6V1B2, XPO6, KDM5C, SNAP25, CDC42BPA, RELN, PITPNM2, TPPP, HERC1, CAND1, HCN2, FAM91A1, AP2A2, ABR, PINK1, HTT, FAT2, MGAT5B, GLUL, DLGAP1, MAN2A2, NCDN, HDAC5, CHD6, SAMD4B, CACNA1E, SIPA1L2, CPE, SOBP, ADD1, CRTC1, YWHAG, SCAF1, MYH10, IQSEC3, GIT1, ZHX3, PCDH1, PDE8B, ATP1A1, FAT3, ARHGAP23, NLGN3, DISP2, SLC1A2, MAPK8IP3, C2CD2L, EPN1, MTMR4, TRO, HIPK1, PCDHGC3, BCL9L, ANKRD17, PTEN, PDS5B, KNDC1, SEZ6L2, CKAP5, CLIP3, SEC23A, PPARGC1A, FYN, SMARCC2, ALDOC, TSHZ1, RC3H2, LRRC8B, ADCY1, MYO10, TTBK2, NAV2, PCDH7, ASH1L, GTF3C1, MAZ, PRKACB, CACNA1B, PHF20, TSC2, UBQLN1, ZER1, DOP1A, MAPK8IP1, GNAS, ZC3H4, RTN3, PRR12, DIDO1, DAB2IP, AP1B1, AHDC1, GRIN2A, ANKRD52, REV3L, ARID2, TTLL7, CDK5R2, JPH3, DOCK3, SCD5, GCN1, CACNB3, ARFGEF1, KDM6B, PTK2B, MAGED1, SLC4A8, LPIN2, MAP7D1, PHLDB1, APBB1, NUP98, TLN2, NRXN2, MAST2, PRPF8, RALGAPB, CASKIN1, PPP3CA, DST, GRIK5, ARNT2, MINK1, SORT1, ULK1, ELMO2, KIF1A, MYO18A, ENC1, PTPN11, FRY, APC2, DLC1, NSD1, SPTAN1, TRAPPC10, ARHGAP20, CELF5, ALS2, TANC2, SH3BP4, ABCG1, MAPK1, CACNA1G, PI4KA, PPP1R9B, DCTN1, SYN1, PACS1, SMPD3, AKAP9, UNC13A, ARAP2, DICER1, LYNX1, ZNFX1, GARNL3, SPAG9, EEF1A2, FAM171B, SKI, RHOB, ATF7IP, TMOD2, KCNMA1, MICAL2

Column: NIHMS1518378-supplement-Supplementary_Table_4.xlsx-Table_S4_40_Common_FMRP_targets-Unnamed_3
Caption: 40 common FMRP targets identified in mouse forebrain3, human HEK293 cells11 and mouse hippocampus10 (**Supplementary Table 4**)
Genes (40): HTT, SREBF2, SHANK3, DCLK1, TNRC6B, DLGAP3, DYNC1H1, MAP4K4, NCOA6, MAP1B, SV2A, DNM1, PTEN, CLSTN1, PPP3CA, ATXN1, AGRN, KLC1, HDAC5, CTNNB1, SCAP, IRS2, APC, CREBBP, SLITRK5, ATP2A2, HDAC4, NCAM1, MTOR, TRPC4AP, RTN4, APP, PRKCB, APOE, ACLY, PKD1, SYNJ1, SORL1, ARF3, EP300

Column: NIHMS1518378-supplement-Supplementary_Table_6.xlsx-Table_S6a-Supplementary_Table_6a_Interaction_of_FMRP_targets_and_DE_genes_in_Fmr1_KO
Caption: and discovered 18 of them were among the 40 FMRP targets (Supplementary Fig. 16, **Supplementary Table 6**)
Genes (30): BCAP31, DCAF13, NBR1, TPI1, H2AC6, ABI1, FMR1, CLOCK, SNRPD1, TUBA1B, NCAN, PPARD, NF2, RPL22L1, CTPS1, WNT4, ATF2, SMURF2, MAPK8IP3, DNMT1, KDR, CHCHD2, NTM, STX1A, SPATA13, COX6A1, BAHD1, SCRIB, RB1, COX6C

Column: NIHMS1518378-supplement-Supplementary_Table_6.xlsx-Table_S6a-Unnamed_1; NIHMS1518378-supplement-Supplementary_Table_6.xlsx-Table_S6b-Unnamed_1
Caption: and discovered 18 of them were among the 40 FMRP targets (Supplementary Fig. 16, **Supplementary Table 6**)
Genes (18): PRKCB, HDAC5, ARF3, MAP4K4, HTT, KLC1, APP, SHANK3, DYNC1H1, CTNNB1, DLGAP3, MAP1B, PTEN, CREBBP, APC, DNM1, EP300, TNRC6B
